Paper: PMC9260160
Gene lists read by software from the paper's tables and supplementary files (Rummagene). Names were converted to human gene symbols, whatever the organism studied; row order is not kept.

Column: Supplementary_Data.xlsx-713_shortlisted_variants-Unnamed_6
Caption: or tolerated variants, as predicted by PolyPhen-2, were removed. This resulted in 713 variants (**Table SI**)  PolyPhen predicted variants shortlisted after filtration
Genes (656): CD109, ACBD5, KRT71, SLC22A10, NOC4L, SEPTIN14, BBS9, SLC49A3, TNIP1, LTK, STOM, MAP3K19, NPHP4, VWF, HNRNPUL2, FMO4, FRMD5, ANTXRL, ZIC4, FOXK2, TNS3, RGS9, FBP2, TMEM238, OTOG, SGSM2, EPHB6, KIF13B, ZNF554, PEAK1, ZNF213, PNMA8B, RIOX1, ZNF823, PIK3R6, UTRN, CYP4V2, POLI, SMAD6, KYAT1, TRIM67, FAM222A, CNOT12, DSCC1, SLC26A4, PRIMPOL, SNAP47, SYNE4, C6orf118, RIPOR1, CHRNA10, MYH10, NLRP1, LASP1, MSH6, PLPP3, VWA5B1, SPAG8, BASP1, PATJ, KCNAB2, LOXHD1, SPP2, MAN2B2, UPK2, ALAS1, ZFHX3, ZNF468, BORCS5, IREB2, CDK5RAP2, TMEM41A, NOXA1, EIF2S3B, HIGD2B, C1orf116, DEFB129, GIGYF2, PPP2R2B, XRCC1, HMCN2, CATSPER1, NUP153, UNC45B, SYNE2, TTLL12, ADCY8, ZNF700, AGBL2, CHTF18, GDA, TSEN34, DNAH17, HAGH, FAM111A, ETS2, GMCL2, APOC4, COL24A1, TNFSF11, ADAMTS20, AOPEP, CNTN6, PSORS1C2, TRIM66, RIF1, GZMA, GSG1L2, OBSCN, NOL6, ZSCAN32, IQCF5, MXD3, ANXA11, C8orf74, ALG1L2, MIER2, DNAJC30, CRYBG2, SH3TC1, TMEM201, STK40, FAM114A2, CFAP46, ADAMTSL3, TTN, GJE1, LILRB4, NBEA, LRRC3, CCDC81, HELT, CDCP1, OR5M11, SPEN, RPL3L, MTREX, SBNO2, PLK5, CYP20A1, MROH7, SEC23IP, RUNDC1, NELL1, DFFA, TRAPPC14, NLRP14, TMEM43, AP2A2, DRAXIN, C1orf50, TMEM139, NRDE2, RNASEL, UQCR10, MAN1B1, ANO2, PCOLCE2, TCOF1, GLO1, FSIP2, CAND2, ZSCAN10, CST8, TEDC1, CDCA2, MTOR, SUN5, NAPRT, HECTD4, DEFB132, CTC1, SCAF8, MLYCD, ZNF804B, CDH22, CTBS, MC1R, FANCI, ZBED6, CFAP57, ARHGAP1, LAX1, CACNA1S, ASAP3, SLC22A1, CKAP2, PIK3IP1, CHAT, B3GNT5, CHCHD6, ST7L, HMOX1, TNFRSF13C, MAML2, CHTOP, ZNF431, TSKU, CYP2C18, SCN7A, TFAP2B, STK31, ALPK1, TAF1C, TRIP11, CDKL4, MAP10, SKOR1, DNAAF1, RETSAT, BDP1, OCA2, RASGEF1A, RPUSD3, SHANK3, STOX1, CWC27, CROCC2, ZNF626, ATP8B1, MRPS34, MYO15A, DCHS1, TRAPPC11, RBM28, MATCAP1, MAMDC4, STK17A, SLAIN1, DNAH3, AGBL1, LAIR1, DNAH10, CEP164, PLEC, WHRN, RNF123, UPK3A, FAM186A, CPA3, AGMO, URB2, ATXN1, EBNA1BP2, ESR2, FBRSL1, ITSN1, TMEM184A, TSPAN1, ZNF599, PDGFB, PNPLA2, COL18A1, SCFD1, GARIN4, MMP9, RELL1, CRB1, ALCAM, CREB3L1, CDK3, SLC22A4, FRAT2, AGAP3, KNDC1, CCDC73, SALL3, NOL10, ABCB9, FER1L6, SLC22A14, ALMS1, SEL1L, PPP1R2B, TINAG, ACSM5, DOCK3, PLEKHG4, REEP6, PLEKHA7, NID2, CMA1, GRAMD2A, ADISSP, EME2, ANK2, TECPR1, PDCD1LG2, PRR30, NPC1L1, FCRL3, KIF20A, SPTB, CEP131, DHRS12, SAPCD2, ADGRF5, TAS2R50, GANAB, RIGI, TADA2A, NPHP3, MLH3, EMILIN3, TDRD7, SRRM1, SIK2, ZNF662, CDHR3, SUN1, ABCC1, GJA4, CARF, KNG1, COG7, SCN10A, D2HGDH, PCK2, GJB2, ABI1, MPEG1, DNAH11, OSBPL7, ULK4, ZG16, FAN1, GRID2IP, PSMB11, C18orf54, SLC4A9, MYOM2, HLA-DOA, DHRS7, MEFV, CNTNAP4, CDC20B, CPNE1, GPR179, FOXA1, RBCK1, PAX6, PRDM2, IKZF4, ITIH2, PFKM, LDB3, MPHOSPH10, EGFR, C22orf15, LGALS1, OR5AR1, APOBEC1, LIG1, CDC14A, MARCHF10, DDI1, GPR156, NCOR1, ZNF230, FDXR, KIAA0825, TKFC, PSPH, BPNT1, OR1M1, ZNF728, TBP, PNLIPRP3, CTTNBP2, MSH5, PML, MALRD1, FCSK, IGSF22, OTOGL, BAHD1, KIF18B, SON, RNF223, ATP6V1F, AMBRA1, TRABD2A, HSPG2, PABPC1L, VPS13C, IPPK, OVCH2, CIROZ, ENPP5, CDK17, GAS6, ASCL5, ASXL1, MAP1A, BCAR3, TMEM141, FANK1, IL3, KLHL1, KLC1, DNAH6, BRPF3, SYT16, PLA2G4D, FAM89B, ASB2, MUC17, KRT73, CARD19, SECTM1, FRY, APBA2, CC2D1A, ACADSB, OR10C1, PIP5KL1, GMPPA, NR1H3, RFTN2, ZNF730, MYO6, ZMYND15, MYO5B, ELMOD3, RANBP17, PYGL, TREH, PCDHB11, ZNF266, SLC35G3, MELTF, FBLL1, PAPSS2, DOK7, ERC1, OR10D3, VCAN, TGM7, MAML3, YIPF1, DCAF6, MAPK15, PGGHG, PLEKHO2, SPATA2, PRELID2, ZNF749, ITPR1, NOTCH3, PCDHA4, ZNF200, FOXO6, PZP, PHKB, GLB1, SEMA4D, FMN1, PIGQ, PGAP1, LRRC53, PMFBP1, ALDOB, IFIH1, ARHGAP33, RASGRF2, ZBTB24, MOGAT1, RHBG, TGFBR3, CIROP, ANKRD30A, GRM2, TGM5, UBN2, ADGRA2, MMP21, THAP8, GGA3, DNAH7, ECEL1, PET100, PKHD1L1, UBA7, TSACC, HTR1A, USP4, CPB1, SMIM28, CELSR1, SLC39A11, FHIP2B, PWP1, LOXL2, SPMAP2, SYDE2, IRAG1, FASTKD3, MPHOSPH9, FAM184B, HSPA1L, CSE1L, ATP10B, ZNF695, TNK2, CCHCR1, NID1, ANKRD61, NLRP12, FOXP1, OR8I2, CYSRT1, FOXB2, PLEKHG5, GRAMD1C, MYO3B, HOXB9, OR10G3, COL9A3, FCGBP, ADRM1, CEP290, PGBDF, MAP3K10, HMCN1, PRM1, PHLDB1, SPIRE1, SYNGR4, QPCT, SLC44A1, GIMAP8, OR6C1, DEFA6, ZNF142, TRIM59, SLC38A7, MYH7B, SORBS1, SLC44A4, CFAP74, HYAL3, BCR, SAMD9L, COX6A2, KIRREL1, C1orf185, EPS15, RLF, C14orf39, PTCHD3, TSPAN8, FRAS1, FAM124A, TPBGL, CCNF, TCAF2, FBN3, AFG1L, PRKG1, TTC6, APIP, KRT222, UBA6, CNNM2, RTBDN, SPPL2B, SIPA1, HAPLN3, OR5M9, ZC3H14, STK32A, AGRN, OGDHL, SH3RF3, FAM180B, AXL, ZNF891, ZNF66, NCAPG2, SLC26A11, SRRM3, GPATCH1, WIPF1, ANKUB1, MYEF2, SETD2, GSDMB, CYP1A1, MLH1, CATSPERE, ANKRD55, TTC16, PDRG1, KLK14, EFCC1, ADPRH, SLC25A37, RREB1, LMCD1, CHPT1, DENND3, KLF10, SACK1H, ZNF217, ZNF816, MYBPC3, LIM2, HOXB7, LRRC9, SIDT2, CCDC197, ASPG, MUC5B, EMG1, DNAH12, CPD, C11orf21, MTUS1, COL4A2, ATP8B2, THNSL2, SPAG4, TAS2R9, ARID4A, SURF1, PLA2G7, TSBP1, DEFB128, PRICKLE2, ADGRG5, GFY, CCN5, MANBA, SLC25A10, CYTH4, IMPG1, DSC1, TWF2, APPL2, TMEM126A, MUC16, NPHS1, ACOT11, KIF26A, FGFR4, PRX, EFCAB13, LRP1B, OR6C70, LRGUK, CDH23, FAM216A, AHNAK, XXYLT1, ZNF335, MUC4

Column: Supplementary_Data.xlsx-713_shortlisted_variants-Unnamed_16
Caption: or tolerated variants, as predicted by PolyPhen-2, were removed. This resulted in 713 variants (**Table SI**)  PolyPhen predicted variants shortlisted after filtration
Genes (640): PEAK1, RHBG, PMFBP1, TAS2R50, RLF, TSBP1, ECEL1, ARHGAP33, APBA2, GRAMD1C, TGM5, ZNF695, HSPA1L, PDGFB, PGBDF, MLYCD, SRRM3, SIDT2, TECPR1, XXYLT1, RASGEF1A, GPATCH1, TPBGL, TRIP11, SIK2, STK32A, OR10C1, AGAP3, FCRL3, POLI, GGA3, FAM89B, LAX1, GPR156, C22orf15, ESR2, FMO4, OR6C70, FAM216A, RNASEL, CDC20B, CYTH4, PRDM2, PCDHB11, EBNA1BP2, HOXB7, NBEA, CAND2, KLHL1, LASP1, KLK14, PIK3R6, COX6A2, PRX, MYH7B, TCOF1, DNAH17, SYDE2, ADRM1, CCDC81, OGDHL, ANKUB1, EIF2S3B, FRMD5, LTK, EGFR, FER1L6, TMEM184A, PAPSS2, SLC26A11, TRAPPC14, FOXK2, DNAAF1, KIF20A, RREB1, DNAH11, SNAP47, WIPF1, ZNF266, FAM111A, ATP8B1, DRAXIN, CKAP2, SPPL2B, AGBL2, PGGHG, UBA6, UNC45B, GJA4, THNSL2, HMOX1, MYO6, ZNF66, CRYBG2, CHRNA10, HECTD4, ZBTB24, FOXB2, ZNF700, TNIP1, TMEM139, IL3, MSH6, SMAD6, SEMA4D, FASTKD3, SYNGR4, TKFC, CFAP46, EFCC1, PTCHD3, MPEG1, SLAIN1, AOPEP, SAPCD2, NOC4L, TFAP2B, PLA2G4D, IMPG1, OR10G3, SACK1H, LIM2, CHTF18, C1orf50, HELT, TTC16, AGMO, UPK3A, B3GNT5, CDCP1, ACOT11, NRDE2, TRABD2A, MUC17, PLEC, CC2D1A, LOXL2, PML, ADGRG5, ABCB9, SPATA2, FAN1, TREH, TADA2A, CCN5, MUC16, FOXP1, SLC44A4, CNTN6, SEL1L, OR6C1, CDKL4, TSACC, AMBRA1, SLC44A1, CWC27, CRB1, LILRB4, TEDC1, GPR179, USP4, ABCC1, ANTXRL, PRKG1, NPHP3, DOK7, FRAT2, MTUS1, IGSF22, FOXA1, ALCAM, CELSR1, DEFA6, RUNDC1, ZNF230, PWP1, ZIC4, ALAS1, TAS2R9, MRPS34, FANCI, CDH22, TGFBR3, NLRP12, STOX1, ACBD5, MAPK15, NCOR1, ADAMTS20, CREB3L1, APPL2, MYBPC3, TMEM126A, SYT16, SURF1, DNAH10, RIF1, RNF123, CEP290, CATSPERE, SEC23IP, NOL6, MALRD1, ANK2, STK31, SECTM1, PABPC1L, GANAB, MARCHF10, CYP20A1, NLRP14, AXL, DFFA, CPNE1, CNOT12, ACSM5, CDH23, KYAT1, HLA-DOA, PIGQ, CDK3, PCDHA4, ADGRA2, SCN7A, FCGBP, ZNF200, MAP10, ZFHX3, MMP9, KNG1, PPP2R2B, EPHB6, SPTB, SPAG8, PCOLCE2, PSPH, KIAA0825, VWF, AHNAK, BAHD1, COL4A2, FBP2, PLEKHG4, TSPAN1, OR10D3, CPA3, MAP3K10, ALG1L2, DCHS1, SKOR1, MUC4, CDC14A, CDHR3, TSKU, EME2, ZNF730, MAP3K19, CARD19, FSIP2, CEP164, FMN1, ZBED6, MTOR, SPEN, DEFB128, SLC25A10, PLPP3, FAM124A, KIRREL1, PRIMPOL, TNS3, ACADSB, PKHD1L1, COG7, MYO15A, RGS9, SLC25A37, CFAP57, GMPPA, GFY, PDRG1, RFTN2, ADCY8, ZNF431, ABI1, LRP1B, TRAPPC11, CYP4V2, CTTNBP2, C11orf21, LGALS1, OR5AR1, IPPK, ZNF823, EFCAB13, SAMD9L, ZNF891, SLC22A10, ZC3H14, CMA1, C1orf185, APIP, URB2, PAX6, BRPF3, LMCD1, PSMB11, FOXO6, FCSK, KIF26A, FGFR4, SLC22A14, IQCF5, KNDC1, MANBA, ANKRD61, PNLIPRP3, HSPG2, OR5M11, GSDMB, PYGL, PLEKHO2, LRRC53, OR5M9, HTR1A, ZNF142, SLC26A4, GARIN4, RETSAT, CHTOP, UTRN, MXD3, BPNT1, FBRSL1, LRRC9, ZNF213, ASAP3, ARHGAP1, CCDC73, SBNO2, NUP153, VCAN, RIGI, FAM186A, DNAH7, PRR30, FBLL1, TNFSF11, PLK5, DDI1, CNTNAP4, PLA2G7, ZNF335, GZMA, NAPRT, LAIR1, HAPLN3, MYO5B, UBN2, SLC49A3, ETS2, OTOGL, MYOM2, PRELID2, ADPRH, STK17A, TBP, C6orf118, ZNF554, D2HGDH, ZG16, GRAMD2A, SPP2, NOXA1, IREB2, ANO2, CROCC2, ELMOD3, PDCD1LG2, CHPT1, BDP1, RIPOR1, FAM114A2, REEP6, SUN1, ADISSP, EMILIN3, RBM28, DCAF6, SPAG4, OR8I2, TTN, SCN10A, FHIP2B, ASPG, GJB2, TMEM43, MTREX, SLC22A1, BBS9, CTC1, LOXHD1, TMEM201, CATSPER1, UPK2, CDK17, SH3RF3, GDA, OCA2, CARF, MYEF2, LRRC3, CYSRT1, AFG1L, MELTF, PRICKLE2, MAML2, TMEM238, TRIM67, RASGRF2, GRM2, OTOG, KLF10, GJE1, ZNF804B, ATP6V1F, DSCC1, PRM1, KIF13B, MAML3, CHCHD6, RNF223, AGBL1, OBSCN, VWA5B1, SUN5, ALPK1, SLC22A4, C1orf116, SLC4A9, DSC1, FDXR, ZNF728, BCAR3, SCAF8, NID1, RTBDN, COL18A1, PSORS1C2, TAF1C, BCR, ENPP5, CTBS, MYO3B, OR1M1, CACNA1S, PHKB, ASB2, MPHOSPH10, MYH10, CYP1A1, DOCK3, KRT73, SHANK3, TDRD7, DENND3, HYAL3, THAP8, PLEKHG5, RPL3L, ASCL5, FAM180B, EMG1, ATP8B2, TTC6, MIER2, FAM184B, DNAH3, HMCN1, TSEN34, CDCA2, BORCS5, SLC39A11, RBCK1, NPC1L1, GIMAP8, NELL1, TNFRSF13C, CPD, SYNE4, CHAT, ZNF662, ITSN1, SETD2, IFIH1, MAP1A, ERC1, RELL1, MATCAP1, NCAPG2, ULK4, TGM7, SIPA1, ITPR1, CNNM2, DHRS7, ZNF217, TINAG, HMCN2, PHLDB1, NR1H3, ANKRD55, UBA7, SYNE2, GRID2IP, GAS6, FRY, SPMAP2, ALMS1, RANBP17, CCNF, NPHP4, FANK1, RPUSD3, SRRM1, HIGD2B, TNK2, BASP1, QPCT, ASXL1, PGAP1, PPP1R2B, APOBEC1, LDB3, PLEKHA7, TCAF2, ZNF749, UQCR10, OVCH2, LRGUK, LIG1, ZNF468, SPIRE1, ZSCAN32, TRIM66, SLC38A7, DEFB129, ALDOB, CST8, ITIH2, EPS15, MEFV, NID2, CD109, PFKM, STOM, ADAMTSL3, OSBPL7, PCK2, HOXB9, PNMA8B, WHRN, CFAP74, CSE1L, CIROZ, CCHCR1, ANXA11, PIP5KL1, STK40, ADGRF5, ANKRD30A, MUC5B, AGRN, MOGAT1, GSG1L2, VPS13C, KCNAB2, DNAH12, PET100, IRAG1, FBN3, NLRP1, ZSCAN10, ZNF599, PZP, KIF18B, MAMDC4, DNAH6, GLO1, MLH3, MAN1B1, GLB1, CEP131, FAM222A, PATJ, ZNF626, ZNF816, SALL3, NPHS1, NOL10, C8orf74, NOTCH3, SLC35G3, C18orf54, DHRS12, SH3TC1, MPHOSPH9, GIGYF2, ZMYND15, SORBS1, ST7L, SEPTIN14, MLH1, PNPLA2, CDK5RAP2, MAN2B2, IKZF4, RIOX1, SCFD1, COL9A3, C14orf39, DEFB132, CPB1, HAGH, KRT71, SGSM2, AP2A2, FRAS1, MMP21, ATXN1, YIPF1, TTLL12, TSPAN8, CCDC197, COL24A1, SON, ARID4A, DNAJC30, PIK3IP1, TMEM41A
